Paper: PMC12577242
Gene lists read by software from the paper's tables and supplementary files (Rummagene). Names were converted to human gene symbols, whatever the organism studied; row order is not kept.

Column: 13040_2025_Article_490.nxml-Table_4-Potential_gene
Genes (5): G6PC2 CD109 NPAT INS ST6GALNAC1
